Gene lists read by software from the paper's tables and supplementary files (Rummagene). Names were converted to human gene symbols, whatever the organism studied; row order is not kept.

Genes (24): SAMSN1, AIM2, SPRY1, APBB2, TRPV3, TNFRSF13B, TCL1A, GDPD5, TRERF1, GABARAPL1, RORA, TMEM273, COL4A4, MUC16, TOX, IKZF2, RASSF6, PCDH9, BAIAP3, TGM2, CD80, TEX9, ZBTB16, COL4A3
Column: 41467_2020_19242_MOESM3_ESM.xlsx-Figure_4d-f-Unnamed_1; 41467_2020_19242_MOESM3_ESM.xlsx-Supplementary_Figure_2-Unnamed_1; 41467_2020_19242_MOESM3_ESM.xlsx-Supplementary_Figure_2-Unnamed_5

Genes (620): MYBL2, ADNP2, ZMYM4, MEIS1, LITAF, TBX19, ZZEF1, ATF5, ZMYND10, PITX1, NR1H2, ZBED1, CREBL2, ZNF821, FOXC2, HMGA1, SOX9, CGGBP1, NR4A1, ZNF124, TFAM, GAS7, RNF6, KDM1A, FOXF1, VDR, CREB3, AHCTF1, MYBL1, HIVEP2, BACH1, ZBTB6, ZNF184, SNAPC2, CTBP1, POU2F1, ADNP, GTF2H4, IFI16, TFCP2, SREBF1, ZNF862, NFATC1, SMARCA4, STAT4, CEBPZ, NR1H3, HNF1B, HDGF, SRF, CITED2, RNF4, ZFYVE16, HOPX, ZNF268, PRDM1, GATA4, GATA3, ZSCAN12, ZDHHC3, ZNF638, HESX1, ZNF711, IKZF1, PBX1, TOP2B, NFE2L2, KLF4, BAZ1B, ZBTB14, LMO4, POU2F2, HES1, GATAD1, TRIM22, ZMYM2, TCF20, ZNF195, FOXJ2, STAT6, ZFYVE9, NR3C1, DZIP3, HLX, CREB5, MLLT10, RXRA, ZCCHC14, ZNF84, ATF2, TFAP2B, ZNF160, ZNF250, ZNF710, BUD31, TEAD4, HMG20B, MNX1, AHR, PHF21A, HIRA, NOAZFP, SOX4, HBP1, PLAGL1, MEIS2, MTA1, PTTG1, ZNF222, ISL1, ZC3H3, TBX1, L3MBTL1, TAF9, TGIF1, ZNHIT1, ZBTB5, TAF7, ZNF202, TRIM28, CREB3L2, ZMYM3, ESRRG, ZNF101, NR1D1, ZNF593, PCGF2, IRF2, REL, ZNF239, ZNF92, SP2, ZFR, BCL11A, ZNF787, ZC3H14, TRIM29, IRF3, ZBTB18, TFDP2, DBP, DLX5, ZDHHC17, BCL6, MXD4, STAT3, PLAG1, ZKSCAN7, BCLAF1, SLC30A9, ZC3H4, LHX1, ZNF200, ZC3HAV1, IRF8, GFI1, CIRSR, HMGB1, NFATC4, TWIST1, E2F4, ZMIZ1, HMGB2, KLF9, PATZ1, BCL3, KLF10, NFRKB, FUBP3, SATB2, ZBTB17, ELF2, ZNF263, HOXA5, TP53, UBN1, ZNF267, TBR1, YBX3, TOP2A, HOXA1, ZNF91, ZNF264, EMX2, MEF2B, HDAC1, STAT5A, BAZ2A, PML, ZNF467, FOXA1, MXD1, NR2C2, ZNF549, TRIM25, SOX11, PA2G4, ETS1, ZNF500, POU1F1, ZFHX3, FOSB, MEOX1, E2F2, ZBTB7A, RARA, SATB1, HMGA2, SHOX2, DUX1, PRDM2, SP3, SIX3, NR2C1, ZNF516, ZNF32, ZNF652, ZDHHC18, KMT2A, EGR2, RCAN1, ETV5, ARHGAP35, SMAD4, RELA, RUNX1T1, HIVEP1, ZNF460, HR, ZNHIT3, NFAT5, NR4A2, CREB1, ZFP36L1, HCLS1, PFDN1, FOS, EGR3, HSF1, TFEC, ELK4, POU3F2, MGA, ZNF629, ZHX2, RPL7, PITX2, ZSCAN9, ESR1, RFXAP, VPS72, NFE2L3, PBX2, ZNF354A, ZNF140, TAF2, ZMIZ2, CIZ1, NR4A3, YY1, SNAI2, HOXB7, NFX1, ZBTB43, GATA2, TSC22D2, SMAD7, ATF3, TADA3, IRF1, VEZF1, TP63, SPIB, MEF2C, STRN3, ZNF217, SNAPC4, JUN, BTAF1, MSC, ZNF415, CTBP2, ILF2, STAT5B, PHF20, HOXD8, HOXB2, NR2F6, ZNF384, JARID2, ZIC1, ZMYND11, ZNF7, EP300, DRAP1, TCFL5, FOXD1, CTCF, ZNF189, PHTF2, CEBPD, SOX1, CBX2, ARNT2, GATA1, ZFY, PLAGL2, FOXO1, NOTCH3, NPAT, ZFAND5, AEBP1, PHF2, GTF2I, KLF5, PAX8, E2F6, IRF7, PAX1, ZZZ3, PAX7, NFATC3, CBFA2T3, ZNF292, ZNF76, HOXC4, STAT1, CHD5, SOX5, RFX5, ATF4, ZNF529, BBX, CDKN2A, DENND4A, TCF25, STAT2, SMAD1, ZNF10, ZNF146, BARX2, MRPL28, SIX1, NFE2L1, FOXM1, INSM1, ZNF33B, POU3F1, TAF5L, TCEAL1, MZF1, KLF6, MLX, ZNF592, SP140, TLX1, ZNF646, TFAP2C, MYC, HELZ, TAF5, ZC3H11A, SUPT4H1, RERE, TAF10, CBFB, E2F5, USF2, ZNF8, SMAD2, TLX2, ZBTB48, HLTF, CUX2, E2F3, ETS2, ZNF135, PPARG, RFX1, TFAP4, ZBTB25, CAPN15, ZNF428, JUND, PHF1, TSC22D4, FOXJ3, MORC2, KLF12, RB1, ESRRA, IRF4, RRN3, ZNF451, ZNF230, ZNF273, NFIB, KDM5C, CSRNP2, MAX, RUNX1, SMAD5, ZFYVE26, TAF12, BRD8, ZBED4, NOTCH2, ZNF44, ZFP36L2, AFF3, DLX4, ZEB2, PHTF1, ZIC2, MYF6, TSC22D3, FOXC1, NKRF, ARNT, ETV6, LMO1, SMAD3, FOXK2, HINFP, ELF4, UTF1, MYOG, AATF, ZNF674, MAZ, ZBTB11, ZNF43, XBP1, ASCL1, TFEB, TBL1X, TFAP2A, MECP2, EWSR1, ZNF142, ZNF154, ZKSCAN4, ZBTB35, ELK3, SPEN, TRAFD1, ZNF134, ZFX, SUPT6H, NR2F1, PRKDC, MLXIP, TCF7L2, ZNF185, ZCCHC24, MAFF, MBD1, ZNF518A, TCF3, MYB, ZNF473, ZFPL1, TCF7, THAP11, MTF1, ZNF211, ZNF318, ZNF23, TBP, TARDBP, TCF4, HHEX, MSL3, LHX2, IRF9, ZNF22, CEBPA, NFYB, TSC22D1, VAV1, WIZ, LEF1, ATF6, BRPF1, HOXD13, THOC1, ZNF35, FOXG1, CREM, CREBBP, RXRG, ELF1, ZBTB22, ERF, FOSL2, ZBTB16, CLOCK, ZNF799, NR1D2, NSD2, RLF, ZNF253, CEBPG, HOXC6, CEBPB, ZNF174, MYRF, GABPA, ASH2L, ZNF207, NR2F2, ZPR1, DDIT3, HIC2, ZNF175, ZNF365, NFKB1, BPTF, MTF2, SP100, ILF3, SPI1, CUX1, EGR1, LYL1, NFE2, CIC, ERG, ZHX3, ZKSCAN5, HIF1A, GCFC2, FOXO3, KDM5A, MEF2A, NR5A1, MITF, PAX4, TAF4B, CNBP, SOX3, FUBP1, ZNF248, PPARD, MNT, ZNF148, RCHY1, ESR2, FOXN3, ZNF85, ZFC3H1, BMAL1, TEAD3, THRA, TRIM27, ZMYND8, ZC3H15, NEUROG3, PBX3, ZBTB24, NOLC1, NKX2-5, HNRNPAB, ZNF165, HCFC1, SOX15, ARID4A, APP, BATF, IRF5, ZNF254, ZNF266, NKX2-1, ZBTB1, CREBZF, MAF, ZRSR2, BAZ1A, POU4F1, RBL1, ZNF205, ZBTB20, CAMTA1, MORC3, ZNF510, NEUROD1, ELK1, DMTF1, CNOT8, ZNF24, NFYC, RELB, ZEB1, NR2E3, RBL2, TCF12, JUNB, GTF2H3, TUT4, ZKSCAN1, BAZ2B, NFKB2, ZNF337, NFIL3, NR3C2, PURA, ZNF177, MEOX2, ZNF410, KDM5B, SOX2, TAL1, TAF1B, YBX1, ZNF274, TAF4, NFYA, ZNF804A, KLF1, HOXA10
Column: 41467_2020_19242_MOESM3_ESM.xlsx-Figure_5-Unnamed_1

Genes (437): PSAT1, THEMIS2, BTN3A2, MGAT4A, SAMD12, SLC16A3, CDYL2, CD80, ETV7, CCL22, CELSR3, PROX1, DGKG, ZMIZ1, PPM1L, PCDHGB7, THEM4, SLC23A2, MAP4K1, MARK1, AKAP5, SNED1, BCL2L2, POU2AF1, NCOA7, ANKH, TYMP, PCDHGA11, CRHBP, PAPSS1, CD82, ZBTB32, KLHL6, NEDD4L, SEC14L2, TBC1D4, GPR65, IVD, ARID3A, MB21D2, ATP2B4, COL4A4, MCAM, ST14, PLEKHA7, TNFRSF1B, NEO1, TFEC, RPS6KA6, IRAK2, CD27, SLC75A1, ITPRIPL2, PLXNC1, GSTK1, MYO1F, DNAJC5B, PHF6, CADPS, SLAMF7, HOXC4, PCDHGA12, STK38L, LPIN1, DOK7, TBXAS1, S100A4, WWC1, PKM, DMXL2, NCF4, DHCR24, EVC, NUGGC, PCDHGB5, SACS, LCP2, EPRS1, IL2RB, SLC37A2, PIP4K2A, MYO5B, VMP1, HIVEP3, SLC1A5, TLR6, PIK3R6, NABP1, TMEM154, MDN1, CYB5R2, ITGA3, AIM2, ARL6IP5, PLAG1, DOK3, MAPK12, BHLHE41, LAX1, CDCA7, FLNB, CXCR3, NIBAN1, FUT8, SRD5A1, BTNL9, BTN3A1, LGALS1, TUBGCP5, MGLL, PCDHGA6, ZBTB38, SYBU, CHSY1, LPCAT1, PRMT2IP, PIEZO1, TRAM2, CHAD, TNFRSF13B, KYNU, KLK1, PCDHGC3, DUSP22, EEPD1, TEX9, HHAT, FAS, SINHCAF, ITGB1, ARHGAP31, TMEM132A, SYNGR3, RGS19, BCAS4, MCM6, LTB, KIAA0319, GPR25, CHRNA1, HAGHL, ITGAL, MAP4, AKAP19, MUC16, ECPAS, PCED1B, CYFIP1, SSPN, CKAP4, NCF2, PCYT1A, CAMK4, ECHDC2, ACTA2, RASGRP1, RIC8B, TMOD2, SLC7A1, PLEKHB1, TOR3A, CD70, TMEM273, MCRIP2, GSPT1, GPR183, FNBP1, DAPK2, USP48, ITGAX, TOX, CASP10, PCNX2, RORA, NOL4L, SEC11C, PPFIBP2, STK39, COTL1, CTSH, RAB3GAP2, CD247, MAPK11, EED, SLC12A3, KCNN4, PTAFR, GRIK3, BAIAP3, SGPP1, GIMAP8, FBXO10, CD58, RBM47, CR1, HIPK2, ATF5, RGS10, CYSLTR1, PRR33, SLC25A23, CAPG, IL10RA, STAT5B, IL2RA, ZBTB20, MLKL, COL4A3, DUSP4, H2AC25, OTUD7B, CACNA1E, ZNF827, TSPOAP1, TMEM64, TSHZ2, ASAP3, PPP1R18, TMEM87B, UGGT2, BCAS1, PCDHGB2, TLR10, TNFRSF25, CTSC, PCDHGB3, ATRNL1, CD86, TRERF1, CDC42EP3, ANKRD33B, COA7, SSBP3, ZYG11A, MGAT3, PTP4A3, KCNMA1, CCL5, NEXMIF, PCDHGB6, CLUH, MCOLN2, TCF7L1, IRF5, CHCHD10, ROBO1, DNAH8, EBI3, YES1, TNFSF9, PADI2, SLC22A15, ELAPOR1, TMEM178B, PTPRG, SAMSN1, NAAA, NLRC5, OSTN, LRP8, UPF2, LMCD1, CPNE5, SH3BP1, UBE2QL1, CCND2, ESPNL, TIAM2, MARCKS, GLRA3, VASP, EPHA4, CSGALNACT1, INF2, VSIG1, SLC15A4, TRPV3, PTCH1, SLC35D2, CAMK2N1, BATF, TKT, LYPLAL1, CAMSAP3, MYO1D, PAG1, DENND1B, DSE, TARS1, LSP1, CARMIL3, ADAM29, PLEKHO2, MDFIC, LDHB, CYRIA, AGPS, TFCP2L1, KIF1C, CBFA2T3, UGCG, HK1, RDX, PCDHGA9, RPA1, ITGB7, TBC1D12, TMCC2, PCDHGA10, RPS6KL1, ANK3, AKAP11, WEE1, CSF1, KIF21A, ASB2, STAMBPL1, RASGRF1, PRDM1, EYA2, CSF2RB, TP63, FGD6, GOLGA8A, SDR16C5, FA2H, PCDHGA8, KCNH2, GDF7, PPARGC1B, SLC6A6, SCIMP, CRACD, ZFHX3, EPB41L4B, VOPP1, GCLC, COCH, SPIN3, SIGLEC6, PLEKHG7, C1orf216, EML6, BICDL1, PLXNB2, ATXN1, CALHM2, PSMB9, SYNPO, KSR1, EEIG1, FAT1, S100A10, COL18A1, TESC, ISL2, NTNG1, ST7, ARL14, SHISA8, LITAF, PTP4A2, ZDHHC18, GPR55, GRAMD1C, TNR, AFDN, CD274, NLGN4Y, SULT1A1, PITPNC1, ARHGAP44, MSC, CRIP2, LTBP4, MTX3, LTK, MNDA, PIK3AP1, SCAMP5, PBX4, SGPP2, AK8, PTPRB, RILPL2, EHD3, HELLS, DEPDC5, ARHGAP6, SCRN1, ZDHHC21, KIF13A, MYT1, ABCC4, HOMER3, ANO9, CRACR2B, WSCD2, ENOSF1, S100A6, GSN, BRIP1, GPR15, ALDOA, ACSF2, TRAF1, PRICKLE2, ATP1B1, SMPDL3A, BCAT1, NEK6, FAAH2, JPT1, TGM2, ENO2, LMNB1, OSBPL10, PLEK, BCL2A1, RAB31, IL6R, PPM1M, CLIC6, GDPD5, TIGIT, PCDHGA7, CLIP4, PYHIN1, CSRP1, BASP1, NFE2L1, CLIP2, CAPN2, ITGAM, SERPINA9, TCF7, RASSF6
Column: 41467_2020_19242_MOESM3_ESM.xlsx-Figure_6-Unnamed_22; 41467_2020_19242_MOESM3_ESM.xlsx-Supplementary_Figure_6-Unnamed_1

Genes (591): BIN3, TTC28, STEAP1B, LRATD2, NRIP1, ARHGAP32, AEBP1, FCRL1, ARRDC4, CECR2, CD9, CLMB, BCL7A, ST6GALNAC3, COL9A2, BANP, SATB1, GINS4, TLE2, DUSP5, DDX27, GAB1, RIMBP2, STAP1, ZNF831, CA2, ZFP30, SLC5A6, SEMA4A, LETM2, WDR74, UACA, PLK2, MMD, MAP2K7, PHETA1, HS3ST3B1, CNKSR2, P2RY14, PPARD, GMCL1, CRIM1, PHLPP1, ADIPOR1, NCK2, IFNGR1, APLP2, CREB3L2, CD5, MID1IP1, DTX4, KBTBD2, SYN3, BNIP3L, ERVK3-1, THAP2, WDR19, DPPA4, FOS, GBP4, TMEM123, RRM2B, TMF1, TENT5A, NAA16, ROR1, ERF, CDK5R1, MMP9, CCDC82, ZNF395, WNT10A, VPS37B, RFTN1, NOTCH1, SC5D, DENND5A, ZNF516, ARID5A, SOS2, RABAC1, DBNDD1, DIRAS1, NIBAN3, VSIR, LPP, NKX6-3, PDE7B, SESTD1, CAMK2D, DCHS1, MCTP2, ZNF331, JARID2, TTC9, MGAT5B, EPB41L2, IL7R, TTC39B, ZHX3, BRPF3, DEF8, HECTD4, SELENOK, SLAMF6, CASP9, HSPA6, DTNBP1, PLEKHA2, KBTBD11, GNB5, GPR146, CERS6, YBX3, ARMH1, KMO, GADD45B, TPCN1, MTMR10, ZNF75A, HOMER2, APP, LRRC41, MACROD2, RHOBTB1, WWC3, STAM, AGPAT5, AUTS2, STARD5, SERTAD1, ALG13, DUSP1, E2F5, NETO1, MBNL2, ZNF256, TBXA2R, GPR132, POLB, KLF3, OBSCN, PPFIBP1, CLEC17A, IRS2, PAX5, LRRFIP1, RRBP1, SNX5, HNRNPLL, ABCG1, GCNT1, SPRED2, TCP11L2, KCNG1, OTUD1, SLC39A8, ABCB1, HVCN1, SDK2, CHRAC1, UBASH3B, CTNND1, XYLT1, NUAK2, S1PR1, ATP6V0A1, NSMF, ARHGAP39, PFKL, ENPP1, ABCB4, PRKCE, CEMIP2, H1-10, PCDH9, KCNH8, ZNF677, INSIG1, IL6ST, RPS6KA3, ZCCHC7, TGIF1, SH3BP4, ADK, IGF2R, ATP10D, DHX57, PLPP5, SLC2A5, ZNF891, PGM2L1, NCSTN, IFRD1, ACSM3, SPRY2, DUSP6, BTLA, HS2ST1, SORL1, FGFR1, ST3GAL1, FMNL3, TREML2, ZNF791, C12orf42, CA5B, SCN3A, IL6, DDI2, ZNF318, DNMBP, KLF9, MMP17, DPYD, ZBTB18, INSIG2, GNB4, STIM2, TUBB4B, KANSL1L, NMT2, TBC1D25, FADS1, KHDRBS2, ABCA1, RARA, AASS, BEX4, AGO4, KLHL2, HELZ2, SLC17A9, PDE4A, ZNF154, MYO1B, FCRL5, GPR155, FAM53B, LTA4H, PHLDB2, EOLA1, ANKRD50, AP4B1, DHX40, FAM169A, UFD1, CREM, MYADM, CHKA, KIAA1958, P2RX1, FADS3, SDK1, ITM2B, BCL6, GABARAPL1, SESN1, SLA, ATG3, CERK, CHST11, RIMKLB, APBB2, IGLL5, ADAM23, LRRC32, UBE2E2, ZNF300, SLC8B1, MCF2L, ADARB1, SCN4A, CES2, ARHGAP9, DRC4, SNX29, CHML, RNF125, STMN1, PRICKLE1, DIPK1B, ZBED5, EHD4, TRIM39, HGSNAT, DTX1, MATCAP2, SPN, NGRN, TUBB6, SLC38A11, FCMR, CD72, NSMCE3, NRARP, AGPAT4, TCTN1, FOXJ1, SLC9A7, AMOTL1, RHOB, ZBTB16, DSP, TPST1, LMBR1L, AMZ2, MYO15B, MAN1A1, ARL4C, MAP4K3, RTL6, STX5, ZNF571, ITGB3, CFAP410, SETD7, SMPD2, PMEPA1, TUBA1A, WIPI2, SCML1, SNX30, PELI2, SSBP2, AFF1, L3MBTL4, PNP, CIB1, CSRNP1, UBE2O, RUNX1, VAV3, SNX9, LBH, LDLRAD4, LAIR1, LIG4, ENAH, LRIG1, ARHGEF3, CASZ1, CEP68, LZTS2, TACC3, LARGE1, CLEC2B, LAMC1, SERPINH1, LEF1, TMEM263, SLC19A2, H1-2, RUBCNL, HSPA13, IL21R, SMPD1, CABLES1, DPEP2, IRS1, PIGB, ZNF10, POLR3E, MTSS1, ZNF141, CNN3, SNRK, ZNF229, ZNF418, PTPRK, SETD1B, ABHD17B, TUBA1B, GALNT6, LSR, CD69, DNAJB1, STT3B, UXS1, BARX1, PLEKHA1, SNX18, NSUN7, CD200, TUNAR, HIPK1, SIPA1L1, PDP1, ZSCAN18, TTC24, LPCAT2, TRPS1, LSM7, CLCN4, CALR, HMCES, GBP2, GALNT2, TRABD2A, ARHGEF7, NEIL1, IL4R, USP11, INPP5K, CD38, CHMP1B, SYAP1, IGFBP4, MXD4, ESAM, TMEM71, MATN1, KLHL14, ZNF704, ICOSLG, RNF24, GPSM1, GLUL, CCL3, CLEC2D, MSL2, PHF10, ZNF385A, PTGER4, RANBP10, GPR176, FAM111B, BCR, DOP1B, LCN8, GPR18, TLE1, FOSB, ZNF853, RAPGEF2, STAT2, DACT1, KAT6B, MAML3, CRTC3, CDC37, CRIP3, ZNF274, RUSF1, KLF4, RCN2, GNA11, GUCY1A1, CBLB, GNA15, AEN, SMOX, ZDBF2, CD2AP, NUMBL, DYRK1B, STIM1, RERE, TBC1D1, HSPB1, TCL1A, EIF2AK3, CARMIL1, CHD3, NDRG1, AFF3, GAS7, ITGA5, SEMA4B, ISG20, COLGALT1, BACH2, RAPGEF6, IKZF2, RANGAP1, CLCN3, THRAP3, UCP2, STK26, BTBD3, CRY1, ITPRIP, CMTM3, DMXL1, OGFRL1, SIPA1L3, TNFRSF21, FCRL3, ZNF618, ZC3H7B, HK2, TANC2, AKAP12, ATP6V1C2, HDAC5, TIPARP, SMAD6, PIK3IP1, SPRY1, CYP2R1, MED22, MXI1, HSPH1, HEATR5B, COL19A1, SLC1A4, PLK3, PHLDB3, FGR, PIK3C2B, VEZF1, PITPNM2, BCL11A, FFAR1, NFATC3, MORF4L2, IFNLR1, ABHD15, CHLSN, SKAP1, DZIP3, CYTH3, NREP, EIF1B, FOXO1, NFYA, FCER2, APBB1, PTPRE, SPAG4, HES1, GPC4, TAPT1, SH3TC1, AKAP6, CFAP20, AP1B1, LGALS8, SIAH2, RIN3, COPB1, C9orf72, SH3RF3, MAPK13, CCN2, ZNF703, SH3BP2, PNPLA7, UBAC2, MYO7B, CORO2B, MEGF6, SNTG2, EIF2AK4, FRMPD3, ZNF667, ARL4A, SPART, TRAK2, ZDHHC19, SPPL2B, PIM1, LEPROTL1, KHDRBS3, TSPAN13, RASAL1, NCR3LG1, LDOC1, KMT5C, IRAK3, ATP11A, MPC1, FOXP4, AGO2, ZNF135, FMN1, CPD, ADAM10, GBP5, PIGA, THRB, DLL1, PHF20L1, PHACTR1, GALNT3, CDCA7L, PRR5L, FCGBP, PAIP2, SLC49A4, PFKFB3
Column: 41467_2020_19242_MOESM3_ESM.xlsx-Figure_6-Unnamed_27

Genes (246): PPARA, ZNF41, HNF4G, ALX1, FOXA2, CEBPE, KLF3, ESR1, ASCL1, ONECUT1, SPIB, USF2, BCL6, ZBTB6, WT1, STAT4, NR2E3, SOX2, TFAP4, SMAD4, E2F6, MEF2D, FOXI1, CDX2, ETV4, FOSL2, EGR2, SOX4, MAFB, GATA1, SIX1, SP2, ZNF8, REST, MEIS2, E2F4, IRF3, NANOG, TFE3, HNF4A, TAF1, MXI1, FOXC1, PBX1, JUND, INSM1, OLIG2, NFKB1, FOXQ1, ZFP82, ZNF146, E2F2, HSF2, TAL1, SP3, NR1H3, CTCF, THAP1, HLF, STAT6, PAX5, MAZ, BACH1, ELK1, FOXJ3, STAT2, NFIA, KLF4, EVX2, HINFP, SRF, ATF3, E2F5, LYL1, NFYA, KLF9, E2F1, PTF1A, IRF8, RUNX1, ZIM3, ETS1, FOXA3, MECOM, LHX3, FEZF1, ZFP28, RXRA, TCF7, MEIS1, KLF6, CLOCK, ELF3, MEF2C, VDR, STAT3, SALL4, RUNX3, ESR2, PPARG, TP53, KLF15, NRF1, CUX1, CEBPD, MAFK, RFX1, KLF5, OTX2, MYC, PRDM1, NR2C1, IRF2, HNF1A, NR6A1, SOX9, IRF9, EHF, ZNF85, NR1H4, REL, TEAD1, RFX3, ZEB1, LHX2, RBPJ, KLF1, SP1, NFYB, SP4, USF1, CREM, GABPA, MTF1, MYOG, RFX5, OSR2, FOXA1, NFIC, VEZF1, BACH2, FOXM1, ETV2, TBX21, RELB, PAX6, SOX10, ATF1, RORA, MEF2B, ELF1, ATF6, PRDM6, NR1I3, FOSL1, ELF2, ELK4, RORC, GATA3, ZNF76, LEF1, RXRG, RARA, FLI1, SNAI2, TCF4, MBD2, NFYC, KLF12, MEF2A, NFKB2, MYCN, RARG, RUNX2, SMAD3, ETV1, HNF1B, BMAL1, BATF3, EGR1, NR1I2, TCF12, DUX4, ZFP42, MITF, CEBPB, ELF5, ETV5, HSF1, CRX, E2F3, NR3C1, GATA6, JUN, EBF1, NR1D1, CREB1, FEV, PBX3, MAFG, MAF, ZFX, CSTA, ERG, STAT1, SMAD2, MYB, BATF, MAX, NR5A2, NR2C2, SPI1, CTCFL, DBP, PATZ1, ATF2, ATF4, MZF1, ESRRA, TP73, GATA2, JUNB, SIX2, NFE2, PBX2, AIRE, FOXO1, GRHL2, TBX3, ETS2, E2F7, SOX17, CEBPA, IRF1, MYOD1, IRF4, RFX2, SOX3, RXRB, TEAD4, GLI3, CEBPG, ZNF18, TFDP1, ZIC3, MAFF
Column: 41467_2020_19242_MOESM3_ESM.xlsx-Figure_6-Unnamed_40

Genes (420): EGR3, MLX, ZNF76, FOXF1, JDP2, MYF6, SMAD1, SOX12, HLTF, PURA, ZFX, ZNF219, NR2F6, RUNX2, GATA2, RXRA, MSX1, CREB5, HMG20B, GRHL1, KLF1, SPI1, ZNF32, IRF4, KLF13, HNF4A, SMAD2, HSF1, IRF8, JUND, CPEB1, MLXIP, NR4A3, NFYB, TGIF2, FOXJ2, YBX1, TCF3, BATF, ZNF274, SNAI3, FOXP3, PLAG1, FOSL1, MEIS1, MYOG, JUN, POU3F1, HHEX, HINFP, PGR, ZBTB49, SPDEF, ZNF384, ARID3A, FOSL2, ATF3, MEF2A, ZNF143, SIX5, TBP, ARID3B, CREB3, MAFF, HIC1, NFATC3, SPIB, MAFK, ARID5B, NR1H2, RARG, ETV5, REST, ZNF75D, TFE3, CREB3L4, LEF1, SP9, KLF15, MAZ, RXRB, FOXD2, CLOCK, NFYA, TERF2, ATF2, MECP2, E2F4, CEBPA, CTCF, GATA1, MEF2B, POU5F1B, FOXC2, RFX1, MECOM, CDC5L, KLF5, YY2, TFAP4, CEBPZ, TFAP2A, FOXO1, RORA, SMARCC2, EGR1, ZNF281, LMO2, ELF2, BHLHE41, ATOH8, ZNF589, ZNF652, HIF1A, ZFHX3, ZNF410, PATZ1, RARB, IRF7, ZNF282, NFATC4, KLF8, PPARA, RUNX1, RREB1, ARID5A, POU2F2, WT1, ZBTB1, ZNF713, RBPJ, SP2, ATF5, NEUROD1, ZBTB4, HMGA1, ZFY, JUNB, FOXM1, HES4, TCF7, FOXO6, TCF7L2, ZKSCAN1, ZBTB7A, IRF9, FOXI1, TFDP1, RFX3, THRB, FEV, PAX8, NR2F1, STAT5A, ZBTB33, NR3C2, MBD2, HMBOX1, NFAT5, NFKB1, PPARG, ETS1, SMARCC1, ESR1, HDX, MEF2C, CUX1, KLF6, ENO1, BMAL1, SOX4, TBX15, TBX1, NR2F2, THRA, TFAP2B, NFYC, ELF3, XBP1, PRDM1, PKNOX1, EHF, CREB3L2, LIN54, CREB1, PLAGL1, MAFA, EGR2, REL, ESRRA, RELA, KLF3, CBFB, TCF12, PAX2, TFEB, KLF16, ZBTB3, KLF14, GMEB2, TP63, HIC2, TFAP2C, ELF5, ETV2, ZNF524, POU6F1, ATF6, POU2F1, E2F5, NFKB2, TCFL5, CENPB, ZNF691, CREM, HBP1, DDIT3, NR1I3, ELF1, E2F3, MAFG, NHLH1, BHLHE40, NR2C2, NFIX, KLF4, ZBTB7B, FOXP1, TFAP2D, NR0B1, ATF4, ZHX1, ZIC5, KLF7, TFAP2E, FOXK1, SNAI1, HNF4G, BBX, ZKSCAN3, SP4, NRF1, CIC, STAT1, RUNX3, MYBL2, KDM2B, CEBPB, STAT6, RFX7, SPIC, RFX2, NR4A1, EGR4, CEBPG, ETS2, MYB, TGIF1, ELK4, TBX21, NFATC1, HIVEP2, ELF4, NFATC2, TWIST1, POU3F3, BRCA1, FOXD3, FUBP1, ZEB1, NR4A2, TBX5, ERF, MYC, TCF4, LCOR, POU2F3, TEF, SOX8, ZNF784, PAX6, SP1, ZNF35, POU1F1, STAT4, CTCFL, BACH2, ESRRG, IKZF1, ZNF740, SREBF2, ID1, FOXK2, POU3F2, FOXA2, E2F1, ETV4, KLF9, GLI1, NR6A1, ERG, BACH1, USF1, STAT3, FLI1, ZBTB6, E2F6, ZNF148, TBX20, GLIS2, HEY2, TP53, MNT, NR2C1, NFE2L2, MEIS2, FOXA1, MXI1, IRF5, TFEC, GMEB1, HSF2, ESR2, MGA, TFCP2, GATA3, NFE2L1, FOXO4, SMAD4, HES1, PAX4, ATF1, MEF2D, SREBF1, FOS, PAX5, SNAI2, E4F1, EPAS1, ELK3, THAP1, NFIC, GFI1, MEIS3, VDR, GABPA, RFX5, FOXC1, ETV3, STAT2, STAT5B, GCM1, HLX, TCF7L1, TBX2, DBP, FOSB, IRF1, PPARD, ZNF354C, SMAD3, INSM1, NFIA, NKX3-1, KLF12, SPZ1, HIVEP1, SP3, RELB, YY1, ZNF350, SOX10, MZF1, NAIF1, ZNF202, FOXP4, CXXC1, ATF7, EP300, ETV6, ZNF263, SOX5, MAX, SRF, TEAD3, ZBTB42, TP73, SOX15, PRDM4, BCL6, NR1D1, PBX3, BPTF, ELK1, USF2, IRF2, NFIL3, IRF3, NR3C1, ARID2, BCL11A, NRL, ZIC1, RARA, ZSCAN16, MTF1, MYOD1, UBP1, SRY, FOXJ3, MAF, ZIC3, E2F2, FOXO3, AHR, EBF1, ARNT, DNMT1, FOXL1, SP5
Column: 41467_2020_19242_MOESM3_ESM.xlsx-Figure_6-Unnamed_49

Genes (1013): DZIP3, DTX4, WDR19, DAPK2, LARGE1, ZNF229, NRARP, PTP4A2, TNR, AKAP11, SDK2, DNAH8, IL6R, TCL1A, FNBP1, DUSP6, ROBO1, RPS6KL1, TBXAS1, LRIG1, FGR, TUBA1B, TSHZ2, CTSC, ITGA3, E2F5, INSIG1, TIAM2, LEPROTL1, TMEM273, INSIG2, AIM2, LRP8, STEAP1B, DEF8, DUSP22, MBNL2, CTSH, GNB5, TENT5A, DBNDD1, LCP2, ZNF75A, CAMK2N1, CSRNP1, NAAA, SESTD1, SLC1A5, FOXJ1, LITAF, SLC49A4, LTBP4, BCL2A1, IGLL5, PIK3IP1, STAT2, KIAA0319, GPR55, BAIAP3, GPR146, THEM4, PFKFB3, HS2ST1, WEE1, TMEM263, TMEM64, IKZF2, HECTD4, DNAJB1, LZTS2, ATP11A, EML6, TLE2, NCSTN, FCER2, IL2RB, MTSS1, INF2, KHDRBS2, SNX5, SETD1B, ATP6V0A1, TLR10, CHST11, FA2H, AFDN, IL6, POLR3E, FOXP4, NOL4L, PDE4A, STK38L, TGM2, PBX4, AMOTL1, ATF5, PLPP5, ZMIZ1, ZNF831, APP, OTUD1, BEX4, ABCA1, ENPP1, MAN1A1, BCAT1, STIM2, FAS, HOXC4, DENND1B, SULT1A1, SYNGR3, ZNF618, DYRK1B, EVC, CSGALNACT1, NLGN4Y, ZBTB16, PLEKHA7, CRTC3, MXI1, ZHX3, GNB4, PCDHGA11, LPCAT1, MARK1, FAM169A, SLC39A8, CEP68, KIAA1958, EED, EIF1B, CRY1, PAX5, CDYL2, IL2RA, VMP1, CA5B, COL9A2, SNX18, TP63, CD200, TTC9, COCH, PTGER4, TOX, HVCN1, DPYD, MTX3, PTPRG, GPR25, CSF2RB, TBC1D4, MYO1F, DHCR24, PCDHGB7, AKAP6, CHAD, ARL14, PHF6, CBFA2T3, IFRD1, ESPNL, PLXNB2, LMCD1, KCNN4, IGFBP4, HOMER2, CD80, AGO2, HMCES, TFCP2L1, MAML3, NEK6, BASP1, CECR2, CXCR3, RTL6, BCAS4, PCDHGA7, SATB1, SEMA4B, MSC, PGM2L1, KYNU, SERPINA9, PPM1M, S100A10, LAIR1, CYFIP1, ITGA5, NMT2, SEC11C, LDOC1, NABP1, UCP2, LETM2, SLAMF7, SNED1, VEZF1, ARHGAP6, KMO, LAMC1, NSMF, CD247, CLUH, ZNF395, H1-10, ATG3, SPN, MXD4, RCN2, CNKSR2, UACA, ANK3, TBC1D25, IRS2, MAP2K7, DTX1, SLC1A4, TFEC, STIM1, TTC24, SYBU, GPR15, PCED1B, CYRIA, NIBAN1, SCRN1, ARID3A, PHF20L1, NAA16, USP11, FMNL3, PLEKHA2, COL4A4, ABCB4, YES1, GBP4, GALNT6, SGPP1, FAM111B, NSUN7, CDC37, NEDD4L, BHLHE41, SPIN3, TRPS1, L3MBTL4, AUTS2, KLF4, NCR3LG1, SLC2A5, SPAG4, CASZ1, ANKRD50, SIAH2, DOK3, IL6ST, DSE, PAPSS1, FBXO10, MGLL, SLC8B1, GRAMD1C, ADARB1, PHF10, HES1, HSPH1, TNFRSF1B, UBE2QL1, NEXMIF, GSPT1, BTN3A1, DGKG, EBI3, MGAT3, CES2, BTNL9, SMOX, MAPK13, FAM53B, PHLPP1, APLP2, CYB5R2, PCDHGB3, SAMSN1, SHISA8, CD2AP, MSL2, LPCAT2, RDX, GCLC, CAMK2D, SOS2, ZNF667, KCNH2, H1-2, ZBTB18, RPS6KA3, PTPRB, S1PR1, AEN, CERK, CSF1, FAAH2, TGIF1, BRIP1, MAP4K1, AKAP5, TMCC2, ERVK3-1, ARHGEF3, SMAD6, SDK1, HK2, APBB1, P2RX1, IRAK3, ATP6V1C2, CNN3, MMP17, EEPD1, LAX1, GLUL, SLC12A3, SPART, LDLRAD4, SPPL2B, CRHBP, NEIL1, OSBPL10, PDE7B, KCNMA1, NFE2L1, SLC17A9, S100A4, SGPP2, LMNB1, ATP1B1, FCRL1, GNA11, WWC1, CDCA7L, TAPT1, VOPP1, ADAM29, COL4A3, KLF3, ZFP30, KCNH8, MYO5B, NOTCH1, SDR16C5, LBH, MYT1, PCDHGA8, ZSCAN18, SMPD1, ARRDC4, RIN3, GSN, STAP1, KLK1, PITPNM2, SRD5A1, NREP, TNFRSF13B, ZNF891, COPB1, RAPGEF2, CREM, ZNF853, AFF3, BARX1, MDFIC, ERF, CD82, ISL2, TMEM154, TOR3A, COLGALT1, AP1B1, TPST1, PADI2, PHETA1, KAT6B, TUBGCP5, DLL1, ATRNL1, LEF1, SMPDL3A, POU2AF1, KLHL14, BTBD3, DTNBP1, CARMIL3, RPS6KA6, SLC22A15, PTAFR, CA2, H2AC25, CHMP1B, STK26, GDPD5, ITGAM, CYSLTR1, GUCY1A1, FCMR, DRC4, DIRAS1, COTL1, GPR183, RIC8B, SCAMP5, DDX27, ADAM23, ACSF2, MACROD2, SINHCAF, SYNPO, PPM1L, RAPGEF6, NRIP1, NUGGC, RORA, COA7, TLR6, CLIP4, TEX9, APBB2, KIF21A, CHKA, IFNGR1, ACSM3, SCN3A, USP48, SORL1, MMP9, RAB31, AGO4, CMTM3, PLEK, OSTN, ETV7, MED22, COL19A1, VSIG1, MYO1B, MGAT4A, TCF7L1, GIMAP8, CCN2, ROR1, PDP1, ST14, MCM6, RRM2B, UBAC2, BCR, TUBA1A, FRMPD3, TRAM2, NSMCE3, PHACTR1, NFYA, SCN4A, UXS1, TLE1, GDF7, NGRN, SLC7A1, ARHGAP44, PCDH9, EIF2AK4, ITGB3, BCL11A, TIGIT, PLEKHA1, SKAP1, EHD3, THEMIS2, TRAK2, CELSR3, HHAT, PLAG1, EYA2, SAMD12, TRABD2A, CCDC82, SLC15A4, LYPLAL1, TBC1D1, OTUD7B, LCN8, AMZ2, TUBB6, DEPDC5, WIPI2, MCRIP2, SLC19A2, RANBP10, TMF1, SLC75A1, MATCAP2, SEC14L2, SIGLEC6, ZNF703, DENND5A, ENAH, KMT5C, TBXA2R, CDC42EP3, CBLB, GPR65, CIB1, IRF5, SLC9A7, S100A6, TYMP, ARID5A, SH3RF3, LRRC32, CD9, HIPK1, SESN1, PRR5L, AASS, TPCN1, ZBTB32, WDR74, STMN1, IRAK2, MNDA, SSPN, KCNG1, CLCN3, BANP, CADPS, TACC3, TNFRSF25, TSPAN13, NCF2, CAMSAP3, TSPOAP1, ZNF571, ZNF154, ENO2, FOXO1, TCP11L2, TCTN1, MYO7B, ZC3H7B, MAP4, TMEM178B, GOLGA8A, GPR132, OBSCN, DACT1, CLIC6, HDAC5, EPB41L4B, ABCB1, ATP2B4, ZDHHC18, CHRNA1, ZDHHC21, ITPRIP, CD274, CSRP1, ISG20, CCND2, PKM, CERS6, GALNT3, KBTBD11, LSR, COL18A1, STX5, AP4B1, AGPAT5, CALR, SELENOK, KLF9, NCOA7, NCF4, FLNB, CACNA1E, ZNF677, CHSY1, CTNND1, PTPRK, ADIPOR1, ARHGAP31, CD69, FCRL3, NKX6-3, CASP10, LTK, SNX29, ADAM10, PPFIBP2, RNF24, DCHS1, PRICKLE2, LPIN1, GBP5, ESAM, TNFRSF21, TRPV3, SLC6A6, EOLA1, NUMBL, BRPF3, GRIK3, SEMA4A, HNRNPLL, PLEKHO2, STT3B, OGFRL1, WWC3, ABCG1, ALG13, PIK3AP1, DPPA4, MEGF6, MORF4L2, BICDL1, MID1IP1, TUNAR, FCGBP, LRRC41, FMN1, IL7R, MYADM, CHD3, UGGT2, IRS1, CCL3, ZNF791, PIK3R6, MAPK11, GAB1, GINS4, TREML2, DNAJC5B, RNF125, MB21D2, SNTG2, NETO1, SNRK, PCNX2, JARID2, GABARAPL1, GLRA3, TESC, PRDM1, TRIM39, SNX30, RASAL1, PAG1, ST3GAL1, RGS19, GMCL1, SYAP1, PSAT1, AGPS, RUBCNL, STAMBPL1, ZNF300, SERTAD1, MUC16, MCF2L, P2RY14, CLCN4, RAB3GAP2, SH3TC1, TIPARP, RGS10, KLHL2, SLC35D2, SH3BP2, SCML1, TRERF1, TNFSF9, ARL6IP5, PRKCE, PIGB, CEMIP2, CLEC2D, PIM1, CAMK4, GAS7, CLEC2B, CD5, ARHGEF7, KBTBD2, HK1, ABCC4, FAT1, TANC2, SSBP2, LTA4H, PLEKHB1, MLKL, RFTN1, HIPK2, MAPK12, BIN3, HSPB1, PCDHGA10, PELI2, NCK2, LRRFIP1, SIPA1L1, MCAM, PIGA, MARCKS, VPS37B, RBM47, HELLS, RRBP1, RANGAP1, PCDHGA12, ARHGAP32, FCRL5, ACTA2, CRACR2B, DUSP5, ITGB7, ZNF274, SLAMF6, MDN1, CDCA7, CALHM2, HGSNAT, SACS, SPRY1, SIPA1L3, DMXL2, PCDHGB6, DUSP4, SLC16A3, CYTH3, PIK3C2B, SERPINH1, RERE, HS3ST3B1, CYP2R1, NIBAN3, UBASH3B, CD58, ZNF385A, LSM7, ZNF318, CCL22, MYO1D, ARHGAP39, ATXN1, TUBB4B, ALDOA, CD86, IL10RA, CRACD, PPP1R18, TMEM87B, PCDHGA9, ST7, PHLDB3, ARL4A, GCNT1, ZFHX3, ASB2, CREB3L2, MMD, BCL2L2, PLEKHG7, RIMKLB, SYN3, PMEPA1, FOS, MPC1, DUSP1, BCL7A, MTMR10, TMEM123, EPRS1, DIPK1B, ANKRD33B, XYLT1, GBP2, TKT, MCOLN2, BCL6, ZNF418, DOK7, ABHD17B, ZNF704, KANSL1L, TRAF1, CHML, PSMB9, AKAP12, DOP1B, PTP4A3, RASGRP1, ITPRIPL2, FFAR1, RIMBP2, THRAP3, ASAP3, PCDHGA6, SH3BP4, IL4R, GPR176, HEATR5B, BTN3A2, ARHGAP9, IVD, PPFIBP1, THRB, ANO9, STARD5, ZBED5, CABLES1, EHD4, GPSM1, LGALS8, SH3BP1, RASGRF1, NEO1, DHX40, MGAT5B, CPD, UGCG, UBE2E2, JPT1, PCDHGC3, HAGHL, PRR33, BTLA, IGF2R, KSR1, PROX1, ZNF141, ARL4C, FUT8, CAPG, ZNF135, TBC1D12, DNMBP, FGD6, MYO15B, LGALS1, CDK5R1, ZNF256, BCAS1, NFATC3, HSPA6, PITPNC1, ANKH, NLRC5, SPRY2, UFD1, AEBP1, VASP, CHCHD10, EEIG1, EIF2AK3, ZDBF2, LTB, CARMIL1, ZDHHC19, NTNG1, CKAP4, CHRAC1, PLK3, SCIMP, ECPAS, ZNF827, CAPN2, EPB41L2, UBE2O, BNIP3L, PIEZO1, DDI2, FADS3, WSCD2, STK39, PRICKLE1, LIG4, SLC5A6, IL21R, CASP9, LDHB, SNX9, PPARGC1B, PTPRE, CR1, ATP10D, CD27, ABHD15, NDRG1, ITGAL, FADS1, ITGAX, ZBTB38, LPP, CD38, ADK, SPRED2, MAP4K3, CD72, AFF1, ITGB1, PYHIN1, PFKL, CPNE5, CD70, DPEP2, ICOSLG, ITM2B, TMEM71, LSP1, SC5D, KIF13A, RHOBTB1, PNP, POLB, HELZ2, RABAC1, PPARD, ZBTB20, PLXNC1, YBX3, AGPAT4, ZYG11A, GPR18, WNT10A, SMPD2, HOMER3, KIF1C, ZCCHC7, FGFR1, SLC38A11, RUNX1, MCTP2, GSTK1, TMOD2, FOSB, STAT5B, BATF, SLC37A2, LMBR1L, ZNF516, ENOSF1, LRATD2, CFAP20, PCDHGB5, SLC25A23, RARA, SLA, PNPLA7, STAM, GNA15, CRIM1, PCYT1A, CLEC17A, SETD7, PLK2, EPHA4, GALNT2, CORO2B, GADD45B, DMXL1, PCDHGB2, INPP5K, HIVEP3, ELAPOR1, PTCH1, BACH2, KHDRBS3, UPF2, DHX57, TARS1, ECHDC2, CLIP2, NUAK2, ZNF10, VAV3, PHLDB2, KLHL6, TTC39B, THAP2, DSP, RASSF6, CRIP3, HSPA13, ZNF331, PAIP2, RPA1, GPR155, RILPL2, RHOB, CRIP2, TCF7, MATN1, AK8, IFNLR1, SSBP3, TTC28, PIP4K2A, GPC4
Column: 41467_2020_19242_MOESM3_ESM.xlsx-Supplementary_Figure_4-Unnamed_2

Paper: PMC7595102
